Paper: PMC11490697
Gene lists read by software from the paper's tables and supplementary files (Rummagene). Names were converted to human gene symbols, whatever the organism studied; row order is not kept.

Column: main.nxml-Table_2-Name1
Genes (12): GAPDH, PGM1, PKM, GLO1, PGK2, LDHA, PFKM, ENO3, ALDOC, TPI1, EP300, PGAM1
